Paper: PMC3098068
Source: Rummagene, which extracts columns of genes from supplementary tables. Genes are given as human symbols even where the study used another organism, and not in the table's order.

Column: 1471-2105-11-28.nxml--false_positive_genes
Caption: and muscular dystrophy, where each disease contains 24 non-overlapping genes, as shown in Table **7**  Genes relevant to breast cancer and muscular dystrophyCAPN3CAV3COL6A1COL6A3DMDDYSFEMDFKRPFKTNFRG1LAMA2LMNAMYF6MYOTPABPN1PLEC1SEPN1SGCASGCBSGCDSGCGTCAPTRIM32TTN
Genes (12): WTAP, MTM1, TIMMDC1, MAFK, LGALS3, CNTFR, HYAL1, HDAC4, PRF1, S100A8, FUT3, LUC7L2

Column: 1471-2105-11-28.nxml--Breast_Cancer
Genes (22): TFF1, RAD54L, ATM, BCAR1, BRCA2, TP53, RB1CC1, PHB1, TSG101, CHEK2, SLC67A1, BRIP1, SNCG, CTTN, AR, CDH1, RAD51, ESR1, BRCA1, NCOA3, BRMS1, PPM1D

Column: 1471-2105-11-28.nxml--Muscular_Dystrophy
Genes (24): FKRP, PLEC, FKTN, CAPN3, SGCA, SELENON, DMD, SGCG, LMNA, TRIM32, SGCB, SGCD, TCAP, CAV3, FRG1, MYOT, TTN, DYSF, COL6A3, LAMA2, MYF6, PABPN1, EMD, COL6A1
